Gene lists read by software from the paper's tables and supplementary files (Rummagene). Names were converted to human gene symbols, whatever the organism studied; row order is not kept.

Genes (6): CLCF1 CCL2 IL6 MAFF CXCL10 IL1A
Column: 11658_2025_721_MOESM7_ESM.xlsx-Sheet1-Genes

Genes (17): TNFAIP3 NR4A3 SLC20A1 ARID5B PHLDA1 MCL1 TGFBI CLCF1 GDF15 EPHA2 LDLR TSC22D1 CXCL8 CREM FOXP1 NAV2 DUSP5
Column: 11658_2025_721_MOESM12_ESM.xlsx-Sheet1-MRGs

Paper: PMC11963299
